Paper: PMC7944886
Source: Rummagene, which extracts columns of genes from supplementary tables. Genes are given as human symbols even where the study used another organism, and not in the table's order.

Column: 12894_2021_Article_806.nxml--Gene
Caption: GoTaq® qPCR Master Mix (Promega). The expression levels of seven genes (ACVR1B, CRABP2, CDKN1A, TP6**3**)  Real-time qPCR primer sequences, amplification conditions and product length for target genesACVR1BCRABP2CDKN1ATP63AP1M2IKBKBSMAD4
Genes (7): AP1M2, ACVR1B, CDKN1A, IKBKB, SMAD4, TP63, CRABP2
